Paper: PMC7407925
Gene lists read by software from the paper's tables and supplementary files (Rummagene). Names were converted to human gene symbols, whatever the organism studied; row order is not kept.

Column: WJCO-11-412.nxml--High_sensitivityin_detecting; WJCO-11-412.nxml--Lower_sensitivityin_detecting
Caption: such, no single platform has emerged as the optimal testing method for all (Table **2**)  Commonly used platforms for detection of mutations in non-small cell lung cancerBRAFEGFRHER2KRASALKRETROS1NTRKMET amplificationNTRK fusion
Genes (8): ALK BRAF MET RET KRAS EGFR ERBB2 ROS1
